Source: Rummagene, which extracts columns of genes from supplementary tables. Genes are given as human symbols even where the study used another organism, and not in the table's order.

Genes (967): DDX46, SMAD2, WTAP, CDK17, SMARCE1, PELP1, TGFB3, ACTB, BCL11B, PSMD14, JARID2, PPM1A, SF3A1, PCBP2, HNRNPL, CUL5, GABBR1, ABL1, NPM1, ZRANB2, PRMT8, KPNA4, TUT4, PRMT5, PBX1, CACNA1A, PPP2R5E, IKZF1, COP1, EGR3, FBXO32, ZNF777, PSMC2, JAG1, OLFM1, PIK3R1, MAU2, TUBA1B, COPS2, SF1, NDFIP1, GSK3A, OTUD5, CELF4, WDTC1, PAN3, SATB1, CCNK, GABPA, ZNF462, RPRD2, NF2, RAB2A, FBXO45, NF1, XRCC6, POU2F2, PPP1CB, CAMK1D, GID8, MSN, XPR1, KDM5A, LMNA, ZBTB18, SF3A3, CYTH1, JADE2, NR2C2, PPP1R9B, SPIN1, FOXP1, NPAS2, NLGN2, SRRM1, CNOT2, MED13, RBPJ, USP7, HMBOX1, LMTK3, DCAF8, WDFY3, NRF1, GABRA1, MYCBP2, CACNA1G, CIC, RABGAP1, SON, RBM22, COL2A1, MBTD1, SCN3A, DIP2C, ITCH, GRIN1, SFSWAP, FBN1, WNK1, RXRA, FOXP2, EPHA7, PRMT1, CYFIP2, ZFP91, UHRF2, ARID1A, SMARCA4, ZMYM3, ACTR2, INTS3, MDM2, ATP2A2, SPAG9, TBR1, SETD2, IRF6, PACS1, AFF4, DLL4, ZYG11B, UBXN7, NCOR1, ZEB2, ATP1A1, MED14, SIK3, TLN1, SP3, CASK, CHMP4B, CCNA2, RXRB, ZNF521, TGFB2, UBE2D2, RB1, ARHGEF9, PIK3CA, KCND3, GPM6A, NPAS3, IPO13, AMMECR1L, AGPS, SMC3, HDAC2, XPO6, ZNF281, ILF2, FAM120A, TUBA1A, U2AF2, RFX4, MEIS2, NAA30, COPA, HNRNPH2, SLC6A1, PPP2R5D, ILRUN, RARB, MAPKAP1, DLG4, SNAP25, ANKRD52, RAN, CTR9, WEE1, ATF7, MINK1, CACNA2D1, PRKCE, RAD23B, PRKAR1A, PCSK2, RBBP4, DDI2, STT3B, KMT2D, ZFC3H1, EEF1A2, CTCF, ZIC2, VCP, UBAP2L, PHF23, CLASP1, NTRK2, DCAF5, WBP11, CACTIN, RORB, SUZ12, CLK2, FXR2, ACVR1B, SLC9A6, PPP2R2A, RBBP7, DHX15, POLR2A, TPR, LYN, ZER1, EBF1, SMARCAD1, TRPS1, WDR33, PTPN11, CAMTA1, UBR5, PSME3, KPNA6, TAOK1, CTDSPL2, CNOT7, KCNV1, PPP2R1A, RTF1, CELF1, TRIO, DOT1L, RAB7A, GIT1, SSRP1, DYRK1A, MORC2, CPSF6, CLIP2, SF3B3, MAP4K4, EIF4A2, SNX27, CREBRF, RBBP5, HECTD2, MTMR3, SF3B1, EED, STAG2, MTF2, ASH2L, CHD3, GGNBP2, PPP3CB, APPBP2, THOC1, RASA1, HNRNPA3, ARPC2, CBX1, CELF5, PAFAH1B1, VCPIP1, HNRNPC, PABPC1, YWHAB, NAA35, KCNB1, MAST1, CENPB, GRIN2A, HERC4, YWHAG, NR2F1, KDM2A, JAKMIP2, GATA6, MYT1L, ATP2B2, CYRIB, MATR3, CNOT1, RBM10, PTP4A2, NSD1, AP2B1, CDK6, FOXO3, UBE2R2, CDKL5, BRPF3, HIPK1, UPF1, MSL1, SPTAN1, LUC7L3, CBLL1, BMPR2, IPO5, CSTF3, UBE2K, TUBB, KIF1B, RPS18, PAPOLA, RAB10, GABBR2, CUL1, NR2E1, FBXW7, ZBTB16, HSPE1-MOB4, ZMAT2, ZMYM4, TRIM9, EEF2, SKI, LGI1, DNM2, CMIP, SMC1A, CHD8, MEX3A, CFLAR, AP2A1, HIRA, SPOP, PRKCG, ZNF629, LHX2, RAB11A, DDX21, AKT3, HNF1B, RFX3, LEF1, LRRC7, SETBP1, PBRM1, GPHN, CHD7, PHF12, MEN1, TMEM63B, RIC8B, NSD3, TAB2, ARID5B, UBE2G1, EPC1, CSNK2A1, ANKRD17, KIF5A, TENT4B, CDYL, PSMA2, RHEB, ARF4, CACNG3, NEDD4L, FBXO11, PSMD2, SFPQ, SMG1, MKLN1, HCN1, ATF2, UBE2I, WAPL, RSPRY1, ACACA, ZBTB43, AMIGO1, FBXO28, CHD1, TNIK, CNOT3, RNF17, KLHDC3, TNPO2, FUBP1, AGO2, RBBP6, BAZ1A, CSNK2B, KLF7, MAP2K6, CCDC88A, CACNA1E, HAS2, SUPT6H, BMAL1, PSMA5, WDR5, CSDE1, TBX5, UFD1, UBTF, KLHL15, UBP1, TAOK3, GLYR1, SMARCB1, RARG, NONO, TNPO1, TIPARP, KCNQ2, PPFIA3, MECOM, DDX3X, MED13L, CNOT9, CHRM1, PDS5B, SYNCRIP, HNRNPA1, ARMC8, ZNF148, PAK3, SCN8A, PROX1, DPYSL5, SATB2, CLTC, CDK1, ST7, SOS1, MACO1, KAT6A, SF3B4, JMJD1C, TUBB2B, COL3A1, INO80, ZSWIM8, KMT5B, FEZF2, CUL2, CSNK1A1, RELCH, KAT6B, RBM26, SMARCA5, PSMA6, KLHL2, PHF1, THRB, CSNK1E, SRP54, PIP4K2B, MTOR, HCFC2, EEF1A1, SMU1, NRBP1, RAC2, PRPF19, DDX42, NCDN, CNKSR2, HUWE1, HCFC1, CAPZA2, MLLT3, UPF2, INTS6, NFIB, FADS2, GIGYF2, KCNJ4, OPHN1, RPS5, CHD2, NACC1, COL1A1, MAP2K4, ENAH, RBX1, STAG1, YTHDF2, PUF60, SCHIP1, SRSF11, ARID2, CREB1, PRKG1, NSD2, RLF, GRIN2B, EIF4A3, BRAF, NOVA2, ANKRD13C, USP47, PSMD11, PPP2CA, PKN2, ARHGEF12, BAZ1B, PPFIA2, PLRG1, TRPC5, KCNA4, SCN2A, GREB1L, GRIA2, ZBTB35, G3BP2, DYNC1H1, LIN9, USP34, PAPOLG, TCF4, YWHAE, STXBP1, DDX6, ARID4A, GRHL2, SRF, TOP2B, DKC1, SAMTOR, SOX5, HNRNPD, NFKB1, GPATCH8, CELF2, PITX2, ZC3H11A, ACTN4, USP15, STAT5B, DACH1, TET1, SMARCC1, HOOK3, ADAMTS6, YY1, BTK, PDE8B, DDB1, CNOT4, RAE1, ELAVL1, ARHGEF2, SPTBN1, PHF19, SUPT5H, RAD21, RAB14, FAM120C, ANKHD1-EIF4EBP3, SNW1, CSNK2A2, NFKB2, KAT7, KHSRP, CHD5, HNRNPK, CHD4, HNRNPH1, FTSJ1, ITPR1, RCOR1, IGF2BP1, TERT, TLE4, HSPA8, UBR3, MED12, NAA25, IL1RAPL1, TAF1, CTDNEP1, CDK19, RRM1, TNFSF13B, PDHA1, ELAVL2, PCGF5, SRSF7, GNAO1, ADNP, BRD4, CCAR1, EIF3D, PTBP2, RAPGEF1, CALM1, HNRNPF, KCNB2, DLGAP1, KDM3B, ETF1, KIF2A, DAZAP1, DICER1, RC3H2, NFIA, NR5A1, GMEB1, CAMKV, USP9X, NOL4, DAGLA, NR4A2, TM9SF2, GRIN2D, HECTD1, RDH10, SMARCC2, LIN54, ASB7, XPO1, ZMYND11, WDR26, TRA2B, SUFU, LINGO1, GNA11, GRIA3, PUM1, CHERP, ZBTB20, PSMD1, RBM25, DCUN1D1, MORC3, MAPK1, CLCN3, UBE3A, ATP5F1B, SAMD4B, CCNL1, FZR1, KIF11, SYNGAP1, SSBP2, CAMK2G, ZBTB1, MORF4L1, STRBP, GABRA2, NKAP, PCF11, BRSK1, FOXG1, FBXL3, DHX9, EIF4G3, RSRC2, ZBTB2, SNRNP200, MEIS1, THOC2, ESR1, UBE2Q1, PCGF1, NR2F2, TAF4, MOB4, TRIM24, COPS5, ABCA2, UBA2, ANP32A, CACNA1C, ELF2, TM9SF3, TRAF6, EP300, SERBP1, EPHA4, PRKACA, CPEB3, PCGF3, SRSF3, NLK, PHF8, EMSY, PHIP, CNNM2, ANKHD1, LSM12, KMT2A, RPS6KB1, ARIH1, ROCK1, PHF21A, PIK3CD, MACF1, ADAM10, NIPBL, HNRNPR, ZBTB7A, SUV39H1, NFIX, AHCYL1, ATRX, SIN3A, CCND2, AGFG1, SMARCD1, EIF2S3, NAP1L1, EFTUD2, NCKAP1, GNAQ, TLE3, SOX10, FZD5, NCBP1, U2SURP, UBR4, MAP3K2, STMN2, KDM5C, RNF2, PCNA, SLC2A1, GATAD2B, MTA1, RPTOR, SMARCA2, TRIM28, CSE1L, KMT2B, HNRNPUL1, VEZF1, SENP3, SMAD5, CCNC, CYLD, PAX5, ASAP1, OGT, MARK2, CSK, NUDT21, ATP1A3, WDR48, MLLT1, HNRNPA2B1, KMT2C, TNRC6B, SUPT16H, CSNK1D, FOXO1, KPNA1, PTPN6, RALA, FBXW11, CACNA1D, HMGCS1, TRIP12, NRXN3, SETDB1, SLC17A7, MAPKAPK2, YBX2, SCN1A, FAF2, ASH1L, SET, SLC12A5, EZH2, ROCK2, AP1G1, CLCN4, PRPF3, PPP3CA, SPAST, EIF2S1, EBF3, HDAC4, RICTOR, GRAMD1B, FBXW2, TFAP4, RBM39, PDE4D, DDX39B, SNRK, PIK3CB, UNC13A, NPEPPS, GCM1, DPF2, TARDBP, CKAP5, ZNF536, CSTF2, PRPF31, ATXN7L3, SSBP3, CUL4B, SHH, DLG3, ARFGEF1, TLK2, KIF5C, SRSF1, SHOC2, TIAL1, DHX30, API5, RSF1, DCUN1D5, GRIK3, KALRN, AGO3, ZRANB1, SARNP, RPS8, PARP6, TENT4A, JADE1, CSNK1G3, FYN, RPS6KA3, ARIH2, AQR, ETV5, STAT3, SMAD4, PLK2, REEP1, BTAF1, CDC73, BRWD3, DNMT1, SEC61A1, ZFX, HIVEP2, QRICH1, ARHGAP35, PRKCB, CDC5L, GABRB3, CACNA1I, GNAL, PAX6, MARF1, B4GALT5, HIC2, COPB2, PRKCD, GDF11, SIN3B, USP32, COPS4, KCNC1, KCNJ3, IQSEC2, CDK12, DNM1, BICRAL, CTNNB1, PIAS1, KDM6B, BPTF, ACTL6A, TLK1, DCLK1, KIF1A, FXR1, CREBBP, PSMC1, MAP3K7, IPO7, NOTCH2, SPPL3, PA2G4, RALGAPB, CNOT6L, MMP16, XPO4, GABPB1, RBM17, SBNO1, TBL1XR1, ACTR3, CHD9, KCNMA1, LHX6, NOVA1, BRPF1, RBM6, RAD54L2, FOXJ3, GAPVD1, MYH9, RUVBL1, SHANK3, MEMO1, HELZ, STAT1, KPNB1, RACK1, EIF4G1, ZMYND8, ATP2B1, NAV1, MED1, RBM5, TRIM33, CAND1, CHD6, TOP1, MLLT6, PRPF8, PDS5A, ZBTB34, MYH10, XPO7, CARM1, TRAF3, AP2M1, ABCB7, PRP4K, HDLBP, AGO1, KSR2, PPP4R3A, MAPK8, EIF4A1, LRP1, ZBTB44, GSPT1, RALGPS1, GNB1, SAP130, ARID4B, FBXL20, MAT2A, POGZ, U2AF1, PPP1R10, RPL7, USP48, KDM4A, CUL3, SCAF4, HOMER1, FGD1, HELLS, KCNN2, PLCL2, TRRAP, ZFR, SRC, DDX5, RANBP9, XRCC5, TAOK2, JAK1, HNRNPU, PDE10A, ACVR2A, GDI1, ATP2C1, UNC79, PSMD4, CAMK2A, PHF6, TRIM39, ING3, PSMC6, ILF3, LARP1, MAP3K12, EIF3A, MDM4
Column: 41525_2023_363_MOESM2_ESM.xlsx-Supplementary_Table_6-Unnamed_6
Caption: We obtained WGS from **1**  Supplementary Tables

Genes (968): CARM1, G3BP2, NSD3, HNRNPR, CAMK2G, FAF2, PCGF1, NACC1, PAK3, MYT1L, MTF2, MARCHF6, EFTUD2, LMNA, XRCC5, ZER1, ST7, AMMECR1L, CTCF, MORC3, PHF1, LEF1, OLFM1, NCDN, ZBTB34, PACS1, DDB1, MORF4L1, SMAD2, ARHGEF12, TLN1, FOXP2, PAX6, PBX1, MLLT6, CAMKV, CUL5, NR4A2, HNRNPUL1, TRAF6, ZBTB35, FBXW2, RAB11A, MACF1, JAKMIP2, IPO13, XRCC6, NF1, SYNGAP1, NPEPPS, PLCL2, PHF23, NCBP1, DYRK1A, PIK3CB, AGO3, ATRX, ZFX, RBM10, SLC17A7, SMARCA5, GNB1, EIF4A2, PRKG1, CUL4B, BAZ1A, KDM6B, SPAG9, SMARCD1, IL1RAPL1, SON, NOTCH2, GIGYF2, GPM6A, PUF60, PRPF31, TUBA1A, KMT5B, DIP2C, ATP2A2, CNOT6L, SLC6A1, MYH9, NFKB1, FBXL20, EIF4G1, MAP4K4, SMC3, CYTH1, RAPGEF1, DPF2, TRAF3, CNNM2, RALA, RPS8, DCUN1D5, NAA35, SSRP1, NFKB2, SSBP3, COPS2, HMGCS1, SMARCC2, TRIM24, RLF, DCUN1D1, CSDE1, EIF4A3, EZH2, UBE3A, ZNF521, ZFP91, SATB1, MEIS1, NOL4, EGR3, UBE2I, TAOK3, PTPN11, MED12, RPTOR, TRA2B, SPTBN1, RXRB, TNPO2, CHRM1, CFLAR, CSNK2B, PRKACA, RPRD2, ATP2B2, UBP1, ATP2C1, SOS1, ZNF629, JAK1, SCHIP1, SOX5, INTS6, GMEB1, SYNCRIP, SMC1A, CASK, TOP1, GATA6, KMT2B, AP2M1, NRBP1, SNRK, WDR48, XPO7, HDLBP, KDM2A, WDR33, RALGPS1, ACTR3, DHX15, FOXO3, AHCYL1, NSD1, YY1, KPNA1, LSM12, AKT3, IKZF1, CHD7, PRMT5, TRIM28, TRRAP, ATF2, ATXN7L3, HNRNPH2, EIF2S3, GNAL, MTMR3, TRIM39, U2SURP, KIF2A, UBA2, KMT2A, HECTD2, MATR3, INTS3, CHD5, ITCH, CHD4, GABRA2, NPAS3, CDC5L, TBX5, MDM4, KAT6A, HELLS, MED13L, STAT3, AGO2, SHH, RBM6, UBR3, OTUD5, TRIM9, FYN, RFX4, ELF2, EP300, RXRA, KIF5C, RAD54L2, RASA1, PAPOLA, XPO6, BTK, FOXJ3, GNAO1, GABBR1, GRIN1, MMP16, UBTF, HELZ, KDM5A, RBM25, BRPF1, GRIA2, ABCA2, ACTR2, ZSWIM8, CHMP4B, FOXG1, ATP5F1B, UBAP2L, PTBP2, LRP1, PCF11, UNC79, ILRUN, XPO4, TAOK2, SIN3A, ZYG11B, LUC7L3, DNMT1, SETBP1, ACACA, GSK3A, PHF19, MED13, HIVEP2, MAP3K2, NPAS2, COL2A1, SFPQ, GGNBP2, PRPF8, ZBTB18, TRIM33, MAU2, RBM17, SAMD4B, DDX3X, KCNA4, CELF4, KDM3B, PDS5A, ANKRD13C, CACNA1D, FXR2, CYRIB, CKAP5, PITX2, HIC2, NIPBL, MBTD1, SRSF11, TLK1, RFX3, LHX2, UBXN7, SKI, GRIN2D, COPS5, RBBP7, ZMYND8, CHD1, SUPT5H, CLASP1, CNOT2, FBXL3, PUM1, THOC2, SMARCE1, ANP32A, SIK3, MECOM, GNAQ, EIF2S1, PIAS1, EIF4G3, NPM1, TPR, PHIP, DDX6, DAGLA, ZBTB20, GRIK3, CREBBP, CTDSPL2, GPHN, GABPB1, PPP2R1A, IPO5, ATF7, PDE8B, TM9SF3, RNF2, EBF1, ADNP, LIN9, FBXO11, RSPRY1, ZMYND11, WDFY3, STMN2, SAMTOR, CDYL, SAP130, CBLL1, NEDD4L, PCSK2, PPP1R9B, CCND2, NUDT21, KLHL2, COL3A1, CSK, PRMT8, CELF2, TRPC5, YWHAB, PELP1, BMAL1, PRKCG, WDTC1, ROCK2, GATAD2B, MED14, YWHAE, YWHAG, GNA11, SOX10, CTR9, SLC12A5, TMEM63B, FAM120C, SRSF7, PA2G4, ARPC2, BAZ1B, RPS5, KCNQ2, COPB2, CHD9, KCNMA1, LIN54, PROX1, PKN2, FTSJ1, SPAST, ARHGEF9, CAMK1D, MYH10, ARID4B, KPNA6, PHF12, SRP54, CUL2, PCBP2, RAD23B, TRPS1, PSMD14, MEX3A, PSME3, SNW1, ELAVL2, TENT4A, NAA30, RBPJ, ZNF462, EEF2, SRSF3, SMAD4, STT3B, TLK2, PCGF5, MLLT1, UBR4, RDH10, AMIGO1, ZFR, PSMD2, WDR5, UNC13A, CDK12, CYFIP2, DLG3, PCNA, PDE4D, DCAF8, RPS6KB1, STAG2, ZBTB2, PSMC6, SUPT16H, CSNK1A1, CUL3, STXBP1, HNRNPA3, GDF11, HNRNPD, RAB2A, PRPF19, ANKRD17, XPR1, USP7, GDI1, MAP3K7, MACO1, TLE3, OGT, ZNF536, HIRA, KDM5C, MKLN1, AFF4, THOC1, KAT6B, PPM1A, SRC, ADAMTS6, ZMYM4, BRPF3, DPYSL5, UFD1, CSNK2A1, GID8, PSMA5, PPP1R10, PRKAR1A, DDX46, FBXO45, PDE10A, PAN3, KCNV1, RSF1, EPHA4, RAB10, CSTF3, ARHGAP35, SF3B1, DLGAP1, ROCK1, ENAH, RAE1, GRIN2A, CDC73, THRB, ABCB7, POGZ, TBR1, TNIK, TAB2, TLE4, FBXW11, DDX21, RC3H2, ESR1, CTDNEP1, TNFSF13B, ZRANB1, B4GALT5, WBP11, CBX1, LARP1, TUT4, IRF6, DDX42, NCKAP1, CCNL1, PPP3CB, DDI2, API5, FZR1, SERBP1, UBE2D2, FBXO32, HMBOX1, HDAC2, HECTD1, HCN1, EEF1A2, ZBTB7A, RICTOR, TRIO, SATB2, AP1G1, FBXW7, NFIB, MAP2K4, CCAR1, MARK2, CAMK2A, TET1, HNF1B, PPP2CA, MORC2, HNRNPC, USP47, LYN, ATP1A1, MDM2, RBM5, NLGN2, GLYR1, KCNJ3, PIK3CD, EBF3, HOMER1, DKC1, GCM1, MYCBP2, SLC9A6, YTHDF2, CSNK1D, BRWD3, BCL11B, CNOT4, HDAC4, CACNA1C, PDHA1, HSPE1-MOB4, KCND3, PLRG1, RALGAPB, RSRC2, TBL1XR1, RPL7, SF3B3, UBE2K, FAM120A, DICER1, NF2, RBBP6, CLCN3, TGFB2, ARHGEF2, CAMTA1, SHOC2, IGF2BP1, SNAP25, PTPN6, GIT1, EEF1A1, NOVA2, FUBP1, CELF1, NR2F1, SCAF4, TERT, CACNA1I, ZBTB43, TUBB2B, KMT2C, UPF2, COPS4, CHD6, RNF17, RBM26, SMU1, MSN, PSMD1, RRM1, RABGAP1, COP1, EMSY, CLCN4, TAF4, PIK3CA, KHSRP, SEC61A1, CCNC, NRF1, ATP2B1, LGI1, HNRNPA2B1, RANBP9, PRP4K, ASH1L, ANKHD1, RB1, HOOK3, HNRNPF, ANKHD1-EIF4EBP3, BRAF, STRBP, PAFAH1B1, ACTL6A, RACK1, GRHL2, AP2A1, GREB1L, CDKL5, ASAP1, PAX5, EIF4A1, SF3B4, FEZF2, SMAD5, ETV5, MINK1, MARF1, GABBR2, FOXO1, HAS2, PHF21A, DDX39B, ZMAT2, SF3A3, HSPA8, CNOT3, CACNA1E, TNRC6B, SP3, TRIP12, HCFC1, KAT7, FBXO28, CSNK1G3, PRKCB, TUBB, USP34, MEMO1, PCGF3, CHERP, SMARCAD1, ARID1A, SRF, NDFIP1, FZD5, KLF7, CSNK2A2, KALRN, WTAP, USP15, ACTB, KCNB1, CMIP, NR2C2, ZC3H11A, DDX5, ZBTB16, SMARCC1, TOP2B, ARID2, WEE1, POLR2A, GRIN2B, SLC2A1, RBBP5, DHX9, BTAF1, ACTN4, U2AF1, MLLT3, BRD4, ZBTB44, PSMA2, WNK1, RAD21, GABRB3, PSMA6, MED1, CIC, PPP3CA, GABRA1, CSNK1E, SETDB1, CELF5, AQR, ZFC3H1, PHF6, RAB7A, DAZAP1, CALM1, NR5A1, ARIH1, STAG1, CUL1, TENT4B, VEZF1, CDK17, SIN3B, ZBTB1, NR2F2, SPTAN1, EPC1, FOXP1, ZRANB2, ASB7, TAOK1, MEIS2, TCF4, SNX27, GSPT1, PRPF3, RBM22, PPP1CB, RBBP4, MAT2A, SRRM1, NOVA1, USP48, HNRNPK, RAN, CHD3, KCNJ4, FGD1, HNRNPL, CNOT1, LRRC7, SF1, FXR1, PABPC1, GRIA3, JARID2, DNM2, DACH1, SUZ12, CCNA2, ARIH2, STAT1, RBM39, BICRAL, UBE2G1, CCNK, LINGO1, RAB14, BPTF, IQSEC2, ADAM10, SMARCA2, TAF1, RUVBL1, CCDC88A, PPFIA2, ILF2, SHANK3, TFAP4, OPHN1, SF3A1, PPP2R5D, MAPK8, KLHDC3, SUFU, GRAMD1B, GAPVD1, JAG1, RBX1, ARID5B, CLTC, ZIC2, JMJD1C, NCOR1, NRXN3, CPSF6, GPATCH8, CNOT9, SCN2A, PIP4K2B, CREBRF, SPOP, CYLD, PSMD11, KCNC1, MOB4, HCFC2, CHD8, PSMC1, MAPKAPK2, CDK6, KDM4A, HERC4, SET, ZMYM3, TGFB3, SMG1, CSE1L, NSD2, MTA1, ING3, SFSWAP, MAPK1, NAV1, CSTF2, DCLK1, INO80, NTRK2, UBE2R2, PTP4A2, ZEB2, PPFIA3, DYNC1H1, RPS18, CTNNB1, PPP2R2A, DNM1, ARMC8, NLK, HNRNPA1, IPO7, CREB1, PAPOLG, BMPR2, SETD2, YBX2, VCPIP1, UHRF2, LMTK3, PPP2R5E, ZNF281, CAND1, SARNP, SUV39H1, U2AF2, REEP1, RTF1, HIPK1, ARF4, ACVR1B, NAA25, KIF1A, SSBP2, APPBP2, MTOR, DHX30, TARDBP, SMARCA4, PSMD4, PIK3R1, CLIP2, SENP3, ELAVL1, KIF1B, KSR2, SCN8A, KIF5A, ITPR1, AP2B1, BRSK1, DLL4, KPNB1, TIPARP, USP9X, KIF11, NAP1L1, MAP3K12, ZNF777, COL1A1, PARP6, RIC8B, MAP2K6, RELCH, RCOR1, RHEB, SNRNP200, CACNA1A, AGFG1, HUWE1, STAT5B, VCP, NR2E1, NONO, WDR26, KLHL15, PHF8, XPO1, LHX6, KMT2D, KCNB2, NKAP, JADE2, NFIX, SCN1A, NFIA, TNPO1, CACTIN, RARB, RORB, KPNA4, PRKCD, AGPS, TIAL1, CLK2, SUPT6H, PLK2, ILF3, TUBA1B, QRICH1, CACNA1G, CDK19, PBRM1, DCAF5, MAST1, EPHA7, PSMC2, CHD2, EIF3D, CNOT7, CACNG3, CDK1, RAC2, ASH2L, RPS6KA3, PPP4R3A, ATP1A3, ETF1, UBE2Q1, JADE1, ARFGEF1, DLG4, EED, MAPKAP1, ABL1, UPF1, ANKRD52, CPEB3, ACVR2A, SCN3A, WAPL, GABPA, PDS5B, EIF3A, TM9SF2, SMARCB1, UBR5, COPA, RARG, SPIN1, HNRNPH1, PRMT1, ZNF148, PRKCE, CACNA2D1, FADS2, POU2F2, CNKSR2, USP32, DOT1L, CAPZA2, ARID4A, FBN1, SPPL3, CENPB, AGO1, SRSF1, HNRNPU, KCNN2, MEN1, SBNO1, MSL1
Column: 41525_2023_363_MOESM2_ESM.xlsx-Supplementary_Table_6-Unnamed_7
Caption: We obtained WGS from **1**  Supplementary Tables

Genes (952): TSR2, DHDDS, DLST, ZMAT5, IGBP1, ERCC2, RPP38, MRPS14, RPL19, NSA2, MRPL12, RBM25, SRSF7, ATR, SMG1, BCS1L, HAUS3, TAF13, RTF1, TARS2, CDC16, RRM2, MRPL20, INO80, BRIX1, RBBP5, FBL, EIF3D, COG4, PSMC3, USP5, KNL1, NOP53, MRPL45, CCNA2, ZFC3H1, POLR1B, RBBP6, GRWD1, PES1, RPF2, PCYT1A, RARS1, CDC6, DDX18, EFTUD2, VMP1, ATP6V1D, NAA50, MMS19, PRELID3B, TEX10, NCAPH, MRPS27, EPRS1, RFC1, ELP1, MASTL, NUCLEOLIN, SNRPE, MPHOSPH10, UTP20, YY1, MRPL39, PLK4, ZMAT2, CHMP4B, UBE2I, GNL3, THOC5, MCM5, NAA25, UBA2, CPSF2, EXOSC3, RPS9, GOSR2, U2SURP, SEC61A1, SEC13, DHX35, NPAT, DNTTIP2, RPL18, SMC5, LRPPRC, MCM3, SYMPK, ILF2, ALG1, ACTR10, DDB1, SF3A2, BUB3, YJU2, HEATR1, PPP2R1A, FDX2, PSMB5, TTC27, CCT3, TBCD, POP4, PPAN, ISG20L2, GUK1, TUBE1, COQ4, LENG8, ELP5, POP7, RPA1, NOP56, SRFBP1, EIF2S3, RNGTT, PDCD11, HSPA5, PLK1, MRPS18B, PMPCA, RFC3, RABGGTB, PRMT1, NAT10, ELL, TUBG1, SNRNP70, NVL, GBF1, VPS25, CDC123, CCDC86, MAU2, GPN2, NOB1, IMP4, EXOC1, NUDT21, EXOSC10, ARL2, SNRNP200, DLD, COPG1, MTPAP, PSMB2, RNF20, CTR9, SMG6, TRAPPC11, YARS1, NFS1, YKT6, MCM2, KIN, SYS1, MMS22L, CEBPZ, TOMM40, EXOSC2, CDC73, SART1, INCENP, STRIP1, DDX54, RPL31, SRF, GNL2, PRPF4, WDR12, RTTN, RPN2, DDX52, NARS1, HAUS5, SNRPD2, RNPC3, POLR3A, GTF3C4, PSMC5, RCC1, SAE1, PREB, MCMBP, SOD2, BUB1B, KIF11, LARS2, PPP1R15B, MCM7, NUP85, MRPL34, USPL1, CKAP5, SPOUT1, PSMA1, UTP14A, UTP25, PSMD2, GNB1L, POLA2, GINS3, COPS6, HARS1, PRIM1, RRP12, WEE1, PABPN1, RFT1, SMNDC1, CDT1, POLA1, NSL1, FARSA, ZBTB35, TOP2A, RPS4X, ALDOA, PTPA, USP39, WDR70, PGK1, TACC3, ZNF574, DDX47, DDX39B, BCL2L1, SDHA, TUBGCP6, RPS15A, AHCY, DDOST, NIP7, PSMA7, GAR1, UXT, METTL16, GTF3C1, ARPC4, MYBBP1A, RPS18, HMGCR, CENPM, TARS1, PSMB3, ANAPC5, HARS2, NOL8, VPS13D, SNW1, WARS2, VMA12, PFDN6, EIF3B, GRPEL1, PCF11, ENO1, WDR3, PPIL2, RNF40, U2AF1, SFPQ, HEMK2, WDR25, CSTF3, UQCRC1, CINP, BRF1, EIF2B1, MYBL2, SRBD1, MRPS18A, ATP6V1E1, U2AF2, NUDCD3, PSMD1, CARS1, CWF19L2, GTF3C5, DHX33, RPP14, POLR2I, TNPO3, ANAPC15, PSMD14, WDR36, DONSON, RUVBL2, INTS2, PNISR, RBMX, PAF1, XRN2, TMED10, RNF8, NAA15, NEDD1, TIMM23, ALYREF, ANAPC10, KANSL1, POLR1G, NOL7, POLR1A, CUL1, DNAAF10, ATP6V1G1, RIOK1, TSR1, ALG11, RPS29, LAS1L, HSD17B10, CDK9, SF3A1, NOP14, TXNL4A, PTCD3, HNRNPU, ELP6, RIOK2, RFC5, SSU72, PARS2, DDX51, EIF2B4, DTYMK, PMPCB, CTCF, RPAIN, NOP2, YTHDC1, NOL12, SSRP1, SDAD1, RNMT, QRSL1, PFDN2, EIF2B3, TTK, GART, DNAJA3, PRPF8, TRMT5, SCD, ORC3, LSM4, POLR2B, HTATSF1, AARS1, ATP6V0B, GSPT1, MED14, COPE, HAUS1, GNL3L, UFD1, WDR77, DDX46, PDRG1, UPF2, RPN1, UBA1, TBCA, WDR18, TEFM, MED20, SNRPD3, TTC1, RPL13, NGDN, NOC4L, RBM14, ARMC7, RBBP8, NELFB, CCNH, NRF1, MRPS35, ADSL, MRTO4, GGPS1, PGM3, NUP93, GRB2, POLR2A, OGDH, SMC4, CCT2, CIAO1, SF3B2, SRP68, SRPRB, PSMA5, DDX23, TIMM10, DYNLRB1, MED26, SNRNP35, AKIRIN2, TTF2, TTI1, ATP6V0D1, NOP10, EXOSC7, TP53RK, GFM1, CHAF1A, GON4L, MRPL38, ZNF407, MRPS30, OGT, SON, TRAPPC1, AFG2B, DMAP1, SAMM50, DCTN2, CCT4, MRPS5, ESS2, TIMELESS, ALG2, PRPF19, DARS1, NUP133, LSG1, UTP6, TRRAP, CCNK, EXOC4, RPL12, MRPL9, FARSB, TAF1, PFAS, MVD, COPZ1, SRRM1, RBM17, PET117, ZNF622, ORC1, ABT1, TOP1, NUDC, RTEL1, SACM1L, CLP1, TANGO6, EIF2B5, TAF6, PSMD3, CCT5, POLR1C, POLR2E, DIS3, AASDHPPT, PSMD4, NUP88, MRPL4, KAT8, CNOT3, DDX6, METTL1, RACK1, RAD51, AIFM1, BUD13, ABCB7, NBAS, DNMT1, EIF3A, CSTF1, NELFA, CPSF6, TSEN2, KDM8, RFC4, PSMA3, ACO2, PRPF3, NDC80, POLR1F, COPB2, RPAP1, MTHFD1, RINT1, CWC22, LUC7L3, RANGAP1, ETF1, ATIC, SRRT, EIF2S1, BUD23, DHFR, DYNC1H1, WDR33, TIMM44, WDR5, ELAC2, PNN, EIF1, COASY, RBM19, HJURP, RAE1, KANSL3, SUDS3, MRPL21, GET1, MRPS6, MTOR, MIS18BP1, PGGT1B, NOL10, CLASRP, TRMT61A, GTF2B, SMC2, HAUS8, MTREX, TBCE, CDC45, UBA3, GTF2E1, DHX38, AFG3L2, DDX24, NUP58, EIF1AD, TRNAU1AP, INTS4, SNF8, OSBP, PPP6C, PSMB7, RPL9, NUP214, RPL27A, OSGEP, POLR1E, ESF1, PRPF38B, SLC7A6OS, PAK1IP1, E4F1, EIF4A1, ARCN1, ERCC3, IARS1, POLR2C, PPP1R10, WDR43, RACGAP1, BORA, EIF4A3, SARS2, MED12, PSMC4, WDHD1, MRPL37, DHX36, ATP6V1A, TPR, YARS2, TRAPPC4, LSM11, NCAPG, TRUB2, BCCIP, GEMIN5, EBNA1BP2, RPL10A, VMA22, TKT, CSNK2B, COPA, NUF2, NCBP2, BMS1, TRAPPC8, IMMT, CDC37, ATP6V0C, NAPA, GPN3, UPF1, GPKOW, SNRPF, NOP58, DTL, PNPT1, XPO1, KRR1, HSCB, CDIN1, RRP1, PTPMT1, WDR74, NSMCE1, SF3B1, PSMB1, MRPL44, GINS2, TCP1, CDC23, DAD1, VPS72, COX5B, POLR3C, PSMB6, CSE1L, CHEK1, EIF3I, INTS5, RPS21, POLE2, KANSL2, MED17, XAB2, RPL38, HNRNPH1, CENATAC, SRSF1, DCTN5, COPS4, RTF2, SNIP1, CENPW, CCT7, RRM1, NCBP1, PNO1, COPB1, HUS1, GFER, NUP205, RPP30, SF3B3, DARS2, TMEM258, EIF6, USP37, PRPF6, COPS3, DDX55, WDR75, SNAPC3, WDR55, PCID2, ECT2, PGD, SART3, DNM1L, MRPS7, CTC1, UTP4, LRR1, THOC1, CTNNBL1, CAD, SNRPC, PDCL, HAUS4, RPL29, BTAF1, SHQ1, HINFP, DDX20, TSEN54, HSPA14, IPO11, SMARCB1, LARS1, SOD1, METAP1, SNRNP48, CPSF3, NOL6, FNBP4, MRPL11, UBTF, LAMTOR2, CTPS1, TAF5, CDCA5, HAUS7, TUFM, ORC6, PSMD7, RPL23A, RPL4, CTU2, RAD51C, SPRTN, YRDC, GADD45GIP1, POLR2D, ECD, KPNB1, PAXBP1, EIF3M, GTF2H3, WNK1, GLE1, TUBGCP5, POLR3B, SMC3, DHX8, NDUFAB1, AATF, RRP9, UTP15, SUPT6H, HMGCS1, DBR1, NOM1, NSF, POLR3H, AAMP, SEM1, NUBP1, INTS3, GTF3C3, VCP, MED19, TMED2, POLE, ILF3, ZC3H18, TPX2, CNOT1, CHERP, DNAJC11, NOL9, WDR82, NLE1, EEF2, EXOSC5, PPP1R8, URB2, GTF2A1, PMVK, PSMC6, DHX15, PSMD6, MRPS24, SAP18, KRI1, BUD31, COX6B1, FEN1, MED18, PPP4C, ALG14, CEP192, NOP16, CRLS1, SRSF2, METTL3, TUBGCP4, PSMB4, EXOSC8, TRIAP1, CHMP2A, NUP98, DDX27, DKC1, ACTL6A, DDX49, MRPL51, RPL3, LIN52, C9orf78, COX10, EIF4G1, AQR, RPTOR, WARS1, RBBP4, ACTR6, NUP43, PCNA, MCM6, DAP3, RPP40, ATP6AP2, CHMP6, MRPS25, PPP2CA, TUBGCP3, DNAJC9, RPUSD4, CLTC, SMARCA5, NHP2, HCFC1, OPA1, PAFAH1B1, GTPBP4, BRCA1, PRPF31, RCL1, MRPL17, IPO7, NKAP, THOC7, MAT2A, RFC2, CFAP298, NUP160, POLD3, YJU2B, NCAPD2, CENPA, PPWD1, VARS1, FTSJ3, MRPS12, MRPL22, POLR3F, ISCU, FAM50A, MED1, CIAO2B, WDR46, DIMT1, POLR3K, PRPF39, SUPV3L1, PSMD11, RPS11, CCT6A, NUP155, PLRG1, SRCAP, CEP85, CDC20, SF1, SMC1A, RARS2, ATP1A1, RPLP2, ANKLE2, DGCR8, SEH1L, PMF1, BYSL, CHAF1B, ATP5F1B, RPS13, AFG2A, DDX56, SMG5, SUPT5H, HNRNPK, BRCA2, UBL5, LTO1, EIF5B, ATP5F1A, PSMD12, CIAO3, GPN1, PRMT5, MRPL19, GMPS, TAF1C, CRNKL1, MIPEP, ATRIP, PIK3C3, PSMA2, DNM2, KARS1, MED7, ZBTB11, MDN1, EIF2B2, PSMD13, ANAPC4, RAN, MRPS10, LTV1, PPRC1, PWP2, NOP9, URB1, PSTK, NRDE2, UQCRFS1, CDC5L, NPLOC4, SPC24, SNRPB, NAA10, PRC1, RPL11, MIMS1, YAE1, FIP1L1, XPO5, TUBD1, NOC3L, RPA2, MED27, NAA30, HSPA9, COX15, TICRR, EIF5, ACTR8, XRCC3, RMP64, ANAPC11, POLR2L, TRAIP, MRPL16, RPS2, PGS1, MFAP1, UMPS, NARS2, COA5, ATL2, SLC35B1, DHX9, TAF6L, SPC25, TUT1, POLD2, NAE1, RBM28, BIRC5, CEP57, ATP2A2, SCFD1, EXOSC9, MRPS15, RPLP0, WDR4, NUP107, ZNF207, FNTB, PHB1, RUVBL1, UROD, DDX21, MFN2
Column: 41525_2023_363_MOESM2_ESM.xlsx-Supplementary_Table_6-Unnamed_8
Caption: We obtained WGS from **1**  Supplementary Tables

Genes (956): MIMS1, PPP1R8, SRP68, EIF4A3, WDR25, WDR75, VCP, YTHDC1, POLR1A, PSMD1, UTP14A, NAA30, FBL, YARS2, HEMK2, PRPF38B, ATP2A2, MTREX, HAUS5, PCYT1A, GSPT1, RBM25, FARSB, RPTOR, RPL27A, DHX38, MMS22L, PNISR, RMP64, SF3A1, DDX55, BMS1, RBBP4, WDR4, RPS21, PTPA, PGS1, WARS2, SSU72, XRN2, DHX35, NCBP2, NOB1, TICRR, NOC4L, RANGAP1, TP53RK, ILF3, BIRC5, NDC80, BUD13, EIF6, ELAC2, MCM6, NUP160, GTF3C4, CSTF1, ADSL, NUCLEOLIN, SNRNP48, RFC4, INTS4, NOP9, SLC35B1, NOL10, CWC22, FNTB, TBCD, RPS18, FAM50A, NUP93, RPN2, YARS1, DIS3, CDC73, POLR3H, EIF3A, WDR46, OSBP, BUB1B, ELP1, EEF2, SRPRB, PTPMT1, PSMB2, POLR1B, CDC45, CLP1, MRPS18B, PLRG1, ALG1, GTF3C5, TAF13, TEFM, CDC37, WDR5, TTC27, NUP205, MASTL, TSEN54, TBCE, TTC1, VPS25, CKAP5, NOP56, TRAPPC4, EXOC1, HARS2, HSPA9, SMARCA5, KRI1, METTL1, TUFM, TOMM40, COPZ1, KIF11, CDIN1, USP5, SF3B1, MRPL38, CIAO2B, EIF2B4, UMPS, CTNNBL1, ELP6, FARSA, RNF40, DDX49, WDR70, TAF6L, TEX10, MMS19, GOSR2, AARS1, NOP14, ACTR8, ATP6V1G1, EIF1, MCMBP, PSMB7, ZNF207, SYS1, NAA10, SNF8, HNRNPU, CHAF1B, PSMA1, MAU2, RBM14, SFPQ, LRR1, PRIM1, PRPF3, NIP7, SMG1, DCTN5, TIMM10, RPA2, CTR9, EIF2S1, MRPL44, GTPBP4, TANGO6, NCAPD2, GEMIN5, IMMT, TTF2, TUT1, PLK1, ECT2, MTPAP, BRIX1, EIF2S3, PSMD2, PMF1, COPE, PPRC1, EBNA1BP2, UTP4, NCAPH, TRAPPC1, UPF2, COX15, GON4L, FDX2, RPAP1, SAP18, CENPM, EIF2B5, POLR2E, DDB1, WDR43, SDAD1, RTF2, ALYREF, MRPL34, IGBP1, RRM1, MRPL11, DLD, BUD23, DNM2, POLA2, TTK, SART3, AFG2A, PFAS, RNF20, PSMB5, HNRNPH1, MCM2, ANAPC11, NELFA, SPC24, CCNH, YAE1, PSMB3, CHMP6, PRPF6, POP4, ANAPC10, SDHA, IPO11, TUBGCP3, USP39, OGDH, PPP1R10, WDHD1, RPL19, RRP1, NBAS, WDR33, POLR3F, GLE1, LENG8, SON, TUBG1, PARS2, PDRG1, DDX56, VMP1, CHAF1A, BTAF1, RUVBL1, CRLS1, RPL9, NOL12, PSMA7, SPRTN, NEDD1, KANSL1, DAD1, CEBPZ, PDCL, PFDN6, PMVK, CEP192, TPR, PSMA3, TSR2, DIMT1, SNRPC, DDX46, BUD31, HARS1, INTS3, ALG11, GTF3C3, HMGCS1, RIOK2, RAD51, SRSF7, SF3A2, SRCAP, SARS1, EIF5B, GPN2, ESS2, MRPL51, EXOSC7, CLTC, TARS1, MRPL12, EXOSC2, ZBTB11, WNK1, SUPT5H, DNAJC9, COX10, RPL31, UROD, POLR2I, ATP6V0B, MED19, ISCU, RRP12, RPUSD4, MYBBP1A, TSR1, NAA15, SRSF2, MRPL20, TAF1, SF1, MRPS10, GADD45GIP1, LAMTOR2, UTP15, KPNB1, LIN52, SF3B2, MED7, RPLP0, FIP1L1, METAP1, COPS3, PMPCA, TUBE1, GTF2H3, TUBGCP6, PSTK, PSMD4, RACGAP1, EIF3M, ACTR10, PAFAH1B1, RBM17, KNL1, POLR2C, EIF5, ATP6V0D1, DNTTIP2, MRPS15, PSMD7, SRBD1, MED12, NGDN, DBR1, SCD, MRPL39, DDX6, UBTF, ZNF622, TRMT61A, TCP1, BCCIP, PPP1R15B, INO80, SNRPD2, FNBP4, HMGCR, RPS4X, CTU2, SMG6, PTCD3, DDOST, ZMAT2, PMPCB, ABCB7, TMED2, DONSON, TAF1C, NHP2, MRTO4, BUB3, PSMB4, ATP6V1A, PSMC5, LSM11, DDX20, NOL7, EIF2B2, CEP85, GTF2A1, PPP4C, LRPPRC, NUP88, DDX52, CHMP4B, RACK1, SAMM50, MED17, FTSJ3, ATRIP, POLR3B, ZNF407, MIS18BP1, NKAP, ARCN1, PFDN2, ACTL6A, RARS2, GUK1, RNF8, NOL9, COPG1, POP7, EXOSC9, DNMT1, MTOR, LAS1L, SMNDC1, AQR, HCFC1, MYBL2, CCT3, WARS1, NAE1, RABGGTB, RPP14, DARS1, NUP133, PHB1, NARS1, CDC5L, INTS2, ATIC, VMA22, DHX33, RRM2, ABT1, DDX27, YRDC, METTL16, MRPL21, ZMAT5, SMC1A, SNRPF, CARS1, CIAO1, NRDE2, CPSF3, POLA1, PSMC3, POLR1F, RUVBL2, PIK3C3, CINP, GFM1, HUS1, PCNA, SUPT6H, TTI1, SNIP1, NOC3L, SUPV3L1, IMP4, PSMB1, USPL1, RPL11, BRCA1, RPL13, CCT4, RPL29, TOP2A, ILF2, MED18, CDC16, EXOSC3, TMEM258, VPS72, MRPL16, PGD, E4F1, PGK1, SUDS3, QRSL1, RPL18, RPAIN, SCFD1, HAUS4, UFD1, TIMELESS, TAF5, MRPS30, NOP16, SARS2, NUP214, HNRNPK, POLR3A, CDC6, ORC3, NOP58, KIN, PRPF8, CDK9, NUP98, DDX24, PPP2R1A, WDR55, WDR77, ARL2, PPP2CA, RPN1, MRPS6, RAD51C, RBM28, ACTR6, CDCA5, NUP58, GTF3C1, TKT, NUP85, GNL2, NELFB, CWF19L2, POLD3, PSMC4, BORA, MVD, CCT7, MRPL19, DMAP1, MAT2A, CFAP298, ETF1, QARS1, RPF2, CRNKL1, THOC1, MRPS27, METTL3, DNM1L, HSCB, NUBP1, GNL3, ZFC3H1, OGT, MRPS12, PNPT1, TRUB2, CDC123, CPSF2, LTO1, ACO2, MRPL45, WDR18, COPA, MPHOSPH10, ANAPC15, PSMD6, POLE, RBBP5, YJU2B, U2AF2, CLASRP, PPAN, SEC61A1, CTC1, RNGTT, CSE1L, UBL5, WDR12, PSMA5, MCM5, VARS1, POLD2, MED20, CSTF3, SOD1, AASDHPPT, RFC5, GPN3, SF3B3, GFER, SNAPC3, RPS2, AATF, CCNK, C9orf78, TARS2, ALDOA, PLK4, SLC7A6OS, RFC3, LSM4, GARS1, PRPF39, WDR74, SEM1, GRWD1, RINT1, GPN1, ARMC7, RPS13, STRIP1, COPS4, GNB1L, EIF3D, RPL38, RBM19, VMA12, NFS1, INTS5, KANSL2, EPRS1, VPS13D, EIF3I, DTYMK, SNRNP35, COPB1, POLR2A, RPL4, NAA50, PGGT1B, MSANTD7, UTP20, LUC7L3, CUL1, CCDC86, CTPS1, ANKLE2, NARS2, PSMC6, PRC1, MRPS14, XRCC3, RPP30, GET1, BRCA2, COASY, MRPS18A, SMG5, PSMD14, KRR1, NSF, WDR82, PAF1, RTF1, PRPF4, ANAPC5, NAPA, MARS1, EXOSC8, TRRAP, RPS29, KANSL3, UTP6, ZNF574, TRAPPC11, RBBP8, HEATR1, DDX23, TSEN2, XAB2, MRPL37, LTV1, PSMD13, RPS11, EIF2B1, YJU2, PCID2, EXOSC10, CENPW, WEE1, RCC1, AKIRIN2, URB2, LARS2, GPKOW, COPS6, CTCF, MRPL17, GRB2, GMPS, GART, CCNA2, SRRT, DNAAF10, TACC3, PPP6C, COX5B, INCENP, TAF6, ENO1, ATL2, MED14, GBF1, KDM8, MED1, HAUS8, GINS2, RPLP2, SART1, NUP155, RPL23A, AAMP, PCF11, CAD, SMC3, MRPS25, ATR, DARS2, DHX9, TMED10, ELP5, YKT6, EIF4A1, PWP2, GTF2B, RFT1, ALG14, PRPF19, ATP6AP2, TRIAP1, ATP5F1B, ARPC4, CENPA, POLR2B, ATP6V0C, SMC2, CNOT1, MRPL9, PPWD1, TPX2, TNPO3, ZC3H18, FEN1, BCL2L1, TOP1, SRFBP1, ALG2, GINS3, ISG20L2, SPOUT1, SACM1L, NRF1, WDR36, AIFM1, RARS1, SRSF1, PRPF31, BYSL, MRPL22, HSD17B10, AFG3L2, DCTN2, NPAT, SEC13, CDC23, SNRPB, DDX18, CHERP, UTP25, PET117, NLE1, DDX47, HTATSF1, THOC5, NUDT21, TIMM23, SEH1L, SHQ1, POLE2, BCS1L, CIAO3, DHX8, EFTUD2, NPLOC4, CNOT3, PRMT1, COX6B1, SNRPD3, ERCC3, SMARCB1, CDC20, ERCC2, RPS9, EIF3B, MDN1, DGCR8, RAN, CCT6A, HAUS3, RFC1, SPC25, TXNL4A, CEP57, PES1, NAT10, USP37, NUDCD3, RTEL1, POLR2L, PSMD12, ORC6, DHX15, CDT1, COQ4, RBMX, PNN, PGM3, RFC2, COPB2, ATP6V1E1, AHCY, PAK1IP1, DLST, POLR2D, COG4, SMC5, DNAJC11, YY1, DYNC1H1, DNAJA3, MCM3, NCAPG, NUF2, KARS1, NOP53, RPS15A, UXT, POLR1G, GRPEL1, SMC4, XPO1, ATP5F1A, EXOC4, SNW1, PDCD11, CSNK2B, HAUS1, SRF, MCM7, UPF1, TUBD1, URB1, ELL, ECD, DHDDS, RRP9, EXOSC5, BRF1, DHX36, MRPS35, ESF1, UBE2I, TRAIP, RNPC3, CHMP2A, UBA1, NOP10, DTL, DDX21, RIOK1, ATP6V1D, XPO5, NOL6, ATP1A1, MFAP1, RPA1, DAP3, PRELID3B, NSA2, DDX51, GAR1, ORC1, POLR1E, EIF1AD, MRPL4, GGPS1, POLR3C, DKC1, PNO1, RPL12, SNRPE, RBBP6, RAE1, NUP107, POLR3K, MFN2, NVL, PSMD3, MTHFD1, TRAPPC8, HSPA5, NUDC, UBA2, PPIL2, EIF2B3, RPL3, NOP2, NAA25, HAUS7, U2AF1, OSGEP, OPA1, SSRP1, PSMB6, PSMA2, NSMCE1, MRPS5, COA5, UQCRFS1, MED26, PAXBP1, LARS1, RTTN, PREB, GTF2E1, CENATAC, WDR3, CHEK1, MRPS24, TRMT5, PRMT5, IPO7, TUBGCP4, NCBP1, U2SURP, HSPA14, POLR1C, RPP38, UQCRC1, THOC7, NDUFAB1, RNMT, DDX39B, TUBGCP5, MIPEP, HJURP, SNRNP200, ZBTB35, CCT5, PABPN1, NSL1, IARS1, NOM1, RCL1, NUP43, AFG2B, CCT2, NOL8, EIF4G1, DYNLRB1, MED27, DHFR, RPP40, UBA3, MRPS7, TIMM44, SRRM1, SAE1, ANAPC4, KAT8, LSG1, SYMPK, GNL3L, TRNAU1AP, RPL10A, SNRNP70, PSMD11, TBCA, DDX54, CPSF6, HINFP
Column: 41525_2023_363_MOESM2_ESM.xlsx-Supplementary_Table_6-Unnamed_9
Caption: We obtained WGS from **1**  Supplementary Tables

Paper: PMC10354062 (part 2 of 6)
